Paper: PMC12089994
Gene lists read by software from the paper's tables and supplementary files (Rummagene). Names were converted to human gene symbols, whatever the organism studied; row order is not kept.

Column: JCMM-29-e70591-s001.docx-0-Gene_symbol
Genes (128): AANAT, ABCB6, ACR, ADAM10, ADAM17, ADAM9, ADNP, AFG2A, AKT1, ALB, ANG, ANKRD9, AOC1, AOC2, AOC3, AP1B1, AP1S1, APC, APOA4, APP, AQP1, AQP2, ARF1, ATOX1, ATP13A2, ATP5F1D, ATP6AP1, ATP6V0A2, ATP7A, ATP7B, BACE1, BECN1, CASP3, CCDC22, CCND1, CCS, CDK1, COA6, COG2, COMMD1, COX11, COX17, COX19, CP, CUTA, CUTC, CYP1A1, DAXX, DBH, DCT, F5, F8, FKBP4, FOXO1, FOXO3, GPC1, GSK3B, HAMP, HEPH, HEPHL1, HSF1, IL1A, JUN, LACC1, LCAT, LOX, LOXL1, LOXL2, LOXL3, LOXL4, MAP1LC3A, MAPT, MDM2, MMGT1, MOXD1, MT-CO1, MT-CO2, MT1A, MT1B, MT1E, MT1F, MT1G, MT1H, MT1HL1, MT1M, MT1X, MT2A, MT3, MT4, MTF1, MTF2, NFE2L2, OR5AR1, P2RX4, PAM, PARK7, PIK3CA, PRND, PRNP, PTEN, RNF7, S100A12, S100A13, S100A5, SCO1, SCO2, SLC11A2, SLC31A1, SLC31A2, SNAI3, SNCA, SNCB, SNCG, SOD1, SOD3, SORD, SP1, STEAP1, STEAP2, STEAP3, STEAP4, SUMF1, TFRC, TMPRSS6, TP53, TYR, XAF1, XIAP
